Gene lists read by software from the paper's tables and supplementary files (Rummagene). Names were converted to human gene symbols, whatever the organism studied; row order is not kept.

Genes (47): ANK3, ANXA1, ANXA2, BTF3, BTN3A3, C1S, CALCRL, CCND2, CD44, CD99, CDH11, CDK4, CNTN2, COL4A1, DAB2, DPYSL3, DUSP7, EGFR, EIF4A1, EMP1, FN1, GABRA5, HLA-A, IGFBP5, MARCKS, MAST3, MCM3, MPP2, MTHFD2, NONO, PPP2R2B, PRDX4, PTGER3, RAB31, RAB3B, RCAN2, RUSC2, SERBP1, SERINC3, SH3GL3, SNRPE, SPARC, SRPX, SSR2, TIMP4, TOP2A, TPPP
Column: pone.0064140.pdf-2-I_to

Genes (48): ANK3, ANXA1, ANXA2, BTF3, BTN3A3, C1S, CALCRL, CCND2, CD44, CD99, CDH11, CDK4, CNTN2, COL4A1, DAB2, DPYSL3, DUSP7, EGFR, EIF4A1, EMP1, FN1, GABRA5, HLA-A, IGFBP5, LPL, MARCKS, MAST3, MCM3, MPP2, MTHFD2, NONO, PPP2R2B, PRDX4, PTGER3, RAB31, RAB3B, RCAN2, RUSC2, SERBP1, SERINC3, SH3GL3, SNRPE, SPARC, SRPX, SSR2, TIMP4, TOP2A, TPPP
Column: pone.0064140.pdf-2-Astrocytoma; pone.0064140.pdf-2-Unnamed_0; pone.0064140.pdf-2-Unnamed_1

Genes (182): ABCA1, ABCC3, ACLY, ADAM9, AIF1, ANXA1, ANXA2, APOC1, APOE, B2M, BACH1, BARD1, BTF3, BTG1, BTN3A3, C1R, C1S, CALCRL, CALD1, CALU, CBX3, CCND2, CD151, CD163, CD44, CD63, CD99, CDH11, CDK4, CHI3L1, CKAP4, CNN3, COL1A2, COL3A1, COL4A1, COL6A1, CPNE3, CSRP2, CTSC, DAB2, DAP, DBI, DLG5, DPY19L1, DPYSL3, DYNLT1, EGFR, EIF4A1, EMP1, ERGIC3, FCGBP, FCGR1A, FCGRT, FN1, FYN, GBE1, GNAS, GNG5, GSDME, H2AZ2, HIF1A, HLA-A, HLA-B, HLA-C, HLA-DQB1, HLA-E, HLA-F, HLA-G, HNMT, HSD17B10, ID3, ID4, IDH1, IFI16, IGFBP2, IGFBP3, IGFBP5, IGFBP7, IRAK1, JAG1, KDELR2, KIAA0040, LAMA4, LAMB2, LAPTM4A, LHFPL2, LPL, LTF, LYPD1, LYPLA1, MAPRE1, MARCKS, MCL1, MCM3, MTHFD2, MYC, NAMPT, NCK1, NMB, NME2, NME4, NNMT, NONO, NUP205, OBSL1, ODC1, P4HB, PAICS, PALLD, PCNA, PDLIM5, PDPN, PHB2, PLOD2, PLTP, POLD2, POLR2J, PPIB, PRCP, PRDX4, PROS1, PRPF40A, PRRX1, PSMA2, PSMB8, PSME2, PTBP1, PTN, PTPRZ1, PYGL, RAB13, RAB31, RACK1, RELA, RHOC, RPL18A, RPL23, RPL7A, RPLP0, RPS19, RPS2, S100A10, SAT1, SERBP1, SERPINE1, SHMT2, SNRPE, SNRPG, SOAT1, SOD2, SOX4, SPARC, SRI, SRPX, SRSF3, SSR2, SSRP1, STAT3, STK17A, SYNCRIP, TGFB1, TIMP1, TIMP3, TIMP4, TLE3, TMX1, TNC, TOP2A, TPR, TRAF3IP2, UBE2L6, VCAN, VIM, WDR1, WEE1, WNT5A, WWTR1, YBX1, YBX3, ZC3HAV1, ZFP36L2, ZNF207
Column: pone.0064140.s001.docx-0-Gene_Symbol
Caption: list of these genes can be found in Table S1 and Table S2 (See **File S1**)  Tables S1–S3. (DOCX)  Click here for additional data file

Genes (182): ACBD3, ADGRG1, AEBP1, AIMP2, AK2, ANXA5, ARHGDIB, ARHGEF6, ARPC1B, ATP6V0E1, BCL6, BNIP2, BTN3A2, BUD31, CANX, CAV1, CCN2, CD14, CDKN2C, CEBPD, CFI, CHI3L2, CKS2, CLEC2B, CLIC1, COL1A1, COL4A2, COPB2, CSNK1A1, CTSO, CXCR4, CYFIP1, DAG1, DARS1, DDX39A, DECR1, DNALI1, DTYMK, EDNRA, EEF1G, EIF3B, EIF3E, EIF4A3, EIF4EBP1, ELF1, EMP3, ENTPD1, ETV1, F13A1, F2R, FADD, FHL1, FKBP5, FLNA, FOXD1, FYB1, G3BP1, GALNT1, GALNT10, GAS1, GBP1, GBP2, GLB1, GNA12, GNS, GTF3C2, GUSB, H3-3A, HAT1, HEBP2, HLA-DMA, HLA-DPB1, HLA-DRA, HLA-DRB1, HMGN1, HNRNPUL1, IFI44, IL13RA1, IL1RAP, ILF2, ILF3, INPPL1, ISG15, ITGAV, JUN, KARS1, KCTD12, KIF14, KYAT3, LAMC1, LAPTM4B, LIMS1, LMNB1, LPCAT1, LRP10, LSM7, LY96, LYN, MAPK7, MAPKAPK2, MDK, MPZL1, MUC1, MYCBP, NAGA, NEDD4, NID1, NMI, NPM1, OSMR, PABPC1, PCOLCE, PDIA6, PHLDA1, PLAU, PLXNB2, POSTN, PPP4C, PSMB9, PSMF1, PTK7, PTPN12, PTTG1IP, PXDN, RB1, RBBP4, RBMS1, RBMX, RCN1, RECQL, RIT1, RNASE6, RPA1, RPL12, RPL17, RPL29, RUNX1, SCP2, SEC11A, SEC61G, SEPTIN9, SERPING1, SFPQ, SH3BP2, SLC2A5, SMAD1, SMC5, SNRNP200, SON, SOX6, SOX9, SP100, SP110, SP3, SRSF1, SSR1, SSR4, STAB1, STAT1, TAP1, TAPBP, TCF4, TFPI, TGIF1, TM9SF1, TMCO1, TNPO1, TOP1, TP53, TPM2, TRIB2, TRIM14, TRIO, UBA7, UBE2C, UBE2J1, VAMP8, VAT1, VCAM1, VEGFA, WTAP, ZNF22
Column: pone.0064140.s001.docx-0-Gene_Symbol_1
Caption: list of these genes can be found in Table S1 and Table S2 (See **File S1**)  Tables S1–S3. (DOCX)  Click here for additional data file

Genes (134): AAK1, ACTR1A, AGTPBP1, ANK3, AP3M2, APBA1, APBB1, APLP1, ASPHD1, ATP2B1, ATP2B3, ATP5MG, ATP6V0A1, ATP6V1E1, ATP8A1, AUH, BCL2L2, BSCL2, BTRC, CA11, CACNA1A, CACNA1B, CACNA1C, CACNB1, CDKN2D, CEP170B, CHIC1, CLTB, CNNM2, CNTN2, DIP2C, DNM1L, DUSP7, DYNC1I1, EFNA5, EFR3B, EMX1, EPB41L3, FAAH, FAIM2, FGF13, FUT9, FXYD1, GABARAPL1, GABRA2, GABRA5, GHITM, GOT1, GRIN2A, GRIN2C, GRM3, HK1, HRAS, IDH3A, IQSEC1, IQSEC3, KCNJ9, KHDRBS2, KIF17, KIF5C, LDB3, LDOC1, LMTK2, LPGAT1, MAGI1, MAP2K4, MAPK8IP2, MAPRE2, MAPT, MAST3, MBP, MEF2C, MICAL3, MOBP, MPP2, NIPAL3, NUAK1, OPA1, PAFAH1B1, PAK1, PDS5B, PICK1, PKP4, PLEKHB2, PPP1R16B, PPP2R2B, PRKCB, PRKCG, PRKCZ, PTAFR, PTGER3, PTPRD, RAB3B, RANGAP1, RAP1GDS1, RASGRF1, RB1CC1, RCAN2, RUSC2, RYBP, RYR2, SBF1, SCAMP1, SEC14L5, SERINC3, SERPINI1, SH3GL3, SLC25A4, SLC6A12, SNCA, SNCG, SNRPN, SOCS7, SPOCK3, SSX2IP, STAU2, STMN1, TLN2, TPD52, TPM3, TPPP, TSPAN5, TSPYL1, TTBK2, TYRO3, ULK2, USP12, VAMP1, VAMP2, WASF1, WDR7, WNT10B, ZBTB7A, ZNF365
Column: pone.0064140.s001.docx-1-Gene_Symbol
Caption: list of these genes can be found in Table S1 and Table S2 (See **File S1**)  Tables S1–S3. (DOCX)  Click here for additional data file

Genes (134): AMPH, ANXA3, ARFGEF2, ARHGAP35, ARHGEF4, ARPP19, ATP6V1C1, BICDL1, BIN1, CALM1, CAMK2G, CAMTA1, CCKBR, CCSER2, CD200, CD47, CDC42, CDH8, CLASP2, CLCN4, CLDN9, COX7A1, CPLX2, CRELD1, CRHR2, CYP26A1, DBP, DCLK1, DGKZ, DLG1, DLGAP2, DNAJC6, DOCK3, DOCK9, DTNB, EDIL3, ELMO1, EXOC6B, FABP6, FOXO4, FRMPD4, FXR2, GABRB2, GATB, GDE1, GRM1, GRM7, GSTM5, HABP4, HLF, HSPH1, ICAM5, IDI1, INPP5F, JAKMIP1, KCNAB2, KCNC3, KCNC4, KCNMA1, KIAA0232, KIAA0930, KIT, KLK3, KRT17, LARGE1, LYRM9, MACIR, MADD, MAL, MAN1A2, MBOAT7, MPHOSPH8, MTMR9, MYCBP2, MYH10, NAV3, NCKIPSD, NDEL1, NEBL, NECAB3, NEFM, NPY1R, NR1D1, NR2F6, OPTN, OSBPL1A, PCDH9, PDE1A, PDE2A, PDIA2, PEBP1, PEG3, PPFIA2, PPFIA3, PPM1A, PPP1R7, PRDM2, PRKAR1A, PRKCE, PRKCQ, PRR4, PRSS3, PSD3, PURA, QDPR, RAB11FIP2, RAB3A, RAB40B, RAB40C, RAP1GAP, RAPGEF3, RAPGEF5, RIMS2, RNMT, RUFY3, SEMA4D, SEPTIN11, SLC13A3, SLC17A7, SORBS2, STK39, STX1A, SV2B, SYN2, SYNPO, SYT5, TERF2IP, TNK1, TRIM3, UBE3A, UROS, XK, YWHAZ, ZC3H13
Column: pone.0064140.s001.docx-1-Gene_Symbol_1
Caption: list of these genes can be found in Table S1 and Table S2 (See **File S1**)  Tables S1–S3. (DOCX)  Click here for additional data file

Paper: PMC3667850
